Paper: PMC8021576
Gene lists read by software from the paper's tables and supplementary files (Rummagene). Names were converted to human gene symbols, whatever the organism studied; row order is not kept.

Column: 41598_2021_Article_86779.nxml--Gene
Caption: Our initial analysis identified 2**3**  Summary of characteristics of potential biomarkers indicating early recurrence of PDAC following resectionATP6AP2AZU1CDCP1CTSOIFNLR1MAEAMICANT5ETNFRSF12A
Genes (9): MAEA, MICA, CTSO, NT5E, TNFRSF12A, ATP6AP2, AZU1, IFNLR1, CDCP1
